Source: Rummagene, which extracts columns of genes from supplementary tables. Genes are given as human symbols even where the study used another organism, and not in the table's order.

Genes (42): AGO2 APAF1 CCNB1 CDK1 CYFIP1 DCP2 DCPS DXO EIF1 EIF3D EIF4A1 EIF4E EIF4E1B EIF4E2 EIF4E3 EIF4G1 EIF4G3 GEMIN5 IFIT5 IPO8 JUND LARP1 LSM1 METTL1 NCBP1 NCBP2 NCBP2L NCBP3 NSUN2 NUDT10 NUDT11 NUDT12 NUDT16 NUDT3 NUDT4 NUDT4B PARN PHAX SNUPN TGS1 WDR4 XPO1
Column: 40001_2023_1012_MOESM1_ESM.txt--Supplementary
Caption: The workflow of our study is shown in Fig. **1**  Additional file 1: Table S1. M7G-related genes

Paper: PMC9893617
